Paper: PMC11247842
Source: Rummagene, which extracts columns of genes from supplementary tables. Genes are given as human symbols even where the study used another organism, and not in the table's order.

Column: 12711_2024_Article_920.nxml-Table_1-Nearest_gene; 12711_2024_920_MOESM1_ESM.docx-5-gene
Genes (33): ABCC9, ADCK5, AGPAT3, ATP9A, BCL11B, CCRL2, DUSP10, EXOC6B, GC, KIF13A, LLGL2, LRP1, LTF, MAP3K1, MCM3AP, NOG, OGFRL1, PAQR7, PGAP3, PHACTR3, PICALM, PROK1, RAI14, RBM15, SEPTIN9, SLC24A4, SOX14, STAT6, TBX15, TRIB2, TRIM63, TTLL5, ZCCHC2

Column: 12711_2024_Article_920.nxml-Table_5-Gene
Genes (29): ABCC9, BCL11B, CCRL2, CPSF1, DCK, DGAT1, DUSP10, GC, HSF1, LRP1, LTF, MAP3K1, MCM3AP, NFATC2, NOG, NPFFR2, PAQR7, PGAP3, PICALM, PLEC, RBM15, SEPTIN9, SETD9, SLC52A2, SOX14, STAT6, TNFRSF11A, TRIB2, TTLL5

Column: 12711_2024_920_MOESM1_ESM.docx-6-GENE
Genes (47): ADCK5, AMBN, ANKFN1, ARHGAP39, ATP9A, CATSPERQ, CPSF1, DCK, DGAT1, GC, GPT, GRINA, HSF1, LIFR, LLGL2, LRRC14, LRRC2, LRRC24, LTF, MAP3K1, MED24, MOB1B, NFATC2, NOG, NPFFR2, NR1D1, OPLAH, PARP10, PGAP3, PLEC, PPP1R16A, RBM48, RECQL4, RTP3, SCRT1, SEPTIN9, SETD9, SLC24A4, SLC39A4, SLC4A4, SLC52A2, SPATC1, STAC2, SULT1E1, TGFB3, TNFRSF11A, TTLL5

Column: 12711_2024_920_MOESM1_ESM.docx-8-GENE
Genes (51): ADCK5, AMBN, ANKFN1, ARHGAP39, ATP9A, CATSPERQ, CPSF1, DCK, DGAT1, GC, GPT, GRINA, HSF1, LIFR, LLGL2, LRRC14, LRRC2, LRRC24, LTF, MAP3K1, MED24, MOB1B, MRPL23, NAB2, NFATC2, NOG, NPFFR2, NR1D1, OPLAH, PARP10, PGAP3, PLEC, PPP1R16A, RBM48, RECQL4, RTP3, SCRT1, SEPTIN9, SETD9, SLC24A4, SLC33A2, SLC39A4, SLC4A4, SLC52A2, SPATC1, STAC2, STAT6, SULT1E1, TGFB3, TNFRSF11A, TTLL5

Column: 12711_2024_920_MOESM3_ESM.xlsx-Supplementary_Table_S11-Unnamed_8
Genes (59): ACVRL1, AHSG, AIP, AKAP6, ALDH8A1, ANGPTL3, ANKRD27, APCS, APOA5, APOB, APOF, C3, C9, CCDC152, CCND1, CES1, CP, CPN2, CPS1, CYP1A2, CYP2E1, EDARADD, EXOC2, FGA, FGB, FGG, FMO1, FMO3, GJB1, GPD2, HMGCS2, HP, HPX, HRG, HSD17B6, KNG1, LRG1, MAT1A, MTRES1, PEX12, PICALM, PLEKHA2, PLG, PPA2, PTGES, RASA1, RDH16, RXRA, SERPINA1, SERPINC1, SERPIND1, SERPINF2, SLC10A1, STK31, TTR, UGT1A6, UHRF1, VTN, ZNF786
